Gene lists read by software from the paper's tables and supplementary files (Rummagene). Names were converted to human gene symbols, whatever the organism studied; row order is not kept.

Genes (5): PAM16 HSPD1 ITGBL1 PPARGC1A SCARF1
Column: Supplementaryfile4.xlsx-Sheet1-Unnamed_0

Paper: PMC12555386
